Paper: PMC6893153
Source: Rummagene, which extracts columns of genes from supplementary tables. Genes are given as human symbols even where the study used another organism, and not in the table's order.

Column: mmc2.xlsx-Day18_DEGS-genes
Caption: Table S2. Differentially Expressed Genes Day 18, Day 50, and Day 100, Related to Bulk Transcriptome Analysis
Genes (31): ADAM8 BAIAP3 CCN2 CCNA1 CLK1 CLSPN COL17A1 CRB2 CREBRF EFEMP1 EIF5B HBP1 HS6ST1 KLHL24 LGALS3BP MAPK15 MNS1 NEFM NSRP1 NUCLEOLIN PRKCA PTCHD1 RAB13 RSPO1 RSPO3 TNFRSF25 TPBG TRH UPF3B WNK2 ZIC3

Column: mmc2.xlsx-Day50_DEGS-genes
Caption: Table S2. Differentially Expressed Genes Day 18, Day 50, and Day 100, Related to Bulk Transcriptome Analysis
Genes (688): ABCA1 ABCA13 ABCA9 ABCC9 ABCG1 ACADSB ACKR2 ACP7 ACTMAP ACTR2 ADAMTS20 ADCY2 ADD2 ADGRE2 ADGRG2 ADH4 ADM ADM2 AFAP1L2 AGMAT AHCY AICDA AKAP5 AKR1E2 ALPK1 ALPL ALS2CL AMY2B ANKLE1 ANKRD1 ANKRD37 ANKS4B ANP32B ANXA1 AP1S3 AP4S1 APELA APEX1 APOBEC3D APOL6 ARAP2 ARC ARF1 ARFGEF3 ARGFX ARHGAP27 ARHGAP30 ARID5B ARL11 ARRDC2 ASTN2 ATAD3C ATAT1 ATIC ATP13A4 ATP1A1 ATP5F1D ATP5MGL AURKB AVIL BANF1 BCAN BCL2L12 BCL2L15 BHMT2 BMP8A BNIP3L BTBD18 C10orf105 C20orf204 C2CD4A CABP4 CACNA1D CACNG8 CARM1 CAVIN1 CCDC124 CCDC142 CCDC163 CCDC170 CCDC198 CCDC34 CCDC80 CCDC86 CCL22 CCL28 CCL5 CCNK CD36 CD47 CD84 CDC20 CDCA7 CDCA8 CDH19 CDHR1 CDHR3 CDKN3 CDT1 CEACAM5 CENPV CFAP43 CFAP46 CFAP47 CFAP69 CFAP70 CFAP74 CFB CFLAR CHAMP1 CHERP CHP2 CHST5 CHST6 CIZ1 CKAP2 CKB CLDN11 CLEC19A CLEC7A CLIP3 CNBD2 CNGB1 CNNM1 CNTFR COL2A1 COL7A1 COPS6 CPA4 CPM CPT1B CREB3L1 CRPPA CRYL1 CS CSNK1D CSRNP1 CSTB CTPS1 CXCL14 CXCL16 CYB5D1 CYP1A2 CYP2D6 CYP8B1 DAP DCDC1 DCDC2B DCTPP1 DCXR DENND1B DFFB DHCR7 DHRS3 DIO3 DMAC2 DMGDH DMTN DNAH11 DNAH7 DNAJB1 DNAJC22 DNAL1 DNTTIP1 DPAGT1 DPM3 DPPA4 DSEL DTX3L DUSP4 DUSP5 DUXA DYNAP EBLN2 ECH1 EEF1D EEFSEC EFNA2 EGF EGLN3 EGR1 EGR3 EIF3C EIF3H ELOVL5 ELOVL6 EN2 ENO4 ENTREP3 EPB41L2 EPCIP EPN1 EPPIN EPS15L1 ERBB3 ESRRG ETFBKMT F2RL3 F5 FABP5 FADS2 FADS6 FAM187A FAM227A FAR2 FASN FBL FBLIM1 FBXL20 FBXO32 FBXO6 FCAR FDFT1 FDPS FGF23 FGF5 FGFBP3 FLT1 FOS FOSB FOXL2NB FOXM1 FOXP1 FOXP2 FRAT1 FSD2 FUS FUT1 FUT6 GARIN1A GBP4 GBP6 GGT6 GLIPR1L2 GMDS GMPS GNG12 GNG5 GOLGA8A GOLGA8B GORASP2 GPM6A GPR22 GPR82 GRAMD1A GREP1 GRIA2 GSDMA GTSE1 GYG1 GYPC H1-2 H1-3 H2AC16 H2AC17 H2AC20 H2AC6 H2AC8 H2AX H2BC11 H2BC15 H2BC18 H2BC21 H3C11 H3C2 H3C4 H3C8 H4C5 H4C8 HABP4 HADH HEBP1 HES2 HES5 HMCN1 HMGB3 HMGCR HMGCS1 HNRNPA1 HNRNPA2B1 HNRNPA3 HNRNPD HNRNPH3 HPSE HSPA1A HSPA1B HSPA6 HTRA4 HYDIN HYPK IFIT1 IFT70A IGFBP4 IKZF3 IL11 IL6R INMT INSIG1 IRAK3 IRS4 ITGB8 JMY KCNA7 KCNE3 KCNJ3 KCNJ5 KCNMA1 KCNQ3 KCTD11 KIAA0825 KLF15 KLF6 KLHL41 KLRD1 KMO KRT17 KRT19 L3MBTL1 LAPTM4A LDLR LDOC1 LGI2 LGSN LHFPL5 LIFR LINGO1 LMNTD2 LPIN3 LRATD2 LRCH1 LRP1B LRP2BP LRRC2 LRRC25 LRRC56 LRTOMT LSM10 LSM7 LTA4H LUC7L2 MAB21L3 MACC1 MAF MAFF MAFG MAGEA10 MAGEB10 MAGOH MANBAL MAP10 MAP1S MAP2K5 MATN2 MCM6 MDH2 MEGF11 MINDY2 MKI67 MLST8 MMP2 MNMIP1 MON1B MPL MPV17L MPZ MPZL3 MR1 MRPL12 MRPL34 MRPL37 MRPL4 MRPS2 MS4A10 MSI1 MSMO1 MTHFD1 MUC16 MVD MYBL2 MYCN MYLIP MYLK3 MYO15B MYO3B MYO5B MYO7A MZT2B NAA60 NAALAD2 NABP1 NASP NDUFS7 NEFM NEK5 NEUROD2 NFAM1 NFE2L3 NHSL2 NID1 NME3 NOA1 NOB1 NOP53 NOS1 NPAP1 NRARP NRM NSDHL NSRP1 NUCLEOLIN NUGGC NWD1 NXNL2 OAF OBSCN ODAPH ODF2L OGN OLFML2A OPRK1 OR11A1 OR7D2 ORC4 OSMR PABPC1 PACRG PAK4 PAPLN PAPPA PAQR5 PAQR6 PARP11 PARP14 PARP9 PATE4 PBDC1 PBX2 PBXIP1 PCBP1 PCDH11Y PCDH18 PCDH20 PDE4C PDE6A PDGFA PDIA5 PDK3 PDLIM1 PDLIM4 PDP2 PDZD9 PFDN2 PFKFB3 PFKFB4 PGGHG PIPOX PITPNB PKMYT1 PLCXD3 PLEKHA2 PLEKHG4B PLEKHG5 PLK1 PLOD2 PMEL PML PMP22 PNN POLD2 POLR3K POU2AF1 POU4F1 PPFIA4 PPL PPM1N PPP1R1A PPP1R1C PQBP1 PRAF2 PRDM12 PRKCD PRND PROS1 PRPH PRPS2 PRR27 PRR3 PRRG4 PSMC5 PTCHD1 PTGER3 PTK6 PYGM QDPR RAB11B RAB13 RAC1 RADIL RASGRP1 RBM47 RBPMS2 REPS2 RGMA RGS10 RIMKLA RIPK2 RIPPLY3 RND1 RNF125 RNF26 RORA RPA1 RPL18 RPL18A RPL28 RPL3 RPL35 RPL8 RPLP1 RPS15 RPS16 RPS2 RPS3 RPS6KA6 RRM2 RSRP1 RTL8A RTN4RL2 RUMY1 RUMY2 RUMY3 RYR2 S100A10 S1PR3 SAA2 SACK1H SAFB SAMD5 SATB2 SBSPON SDC1 SDR39U1 SEC31B SEC61G SEPHS2 SERPINE1 SERTAD1 SF3A2 SGK1 SH3BP2 SH3TC2 SHC3 SHISA7 SHISA9 SHOX SIGLEC8 SLC12A8 SLC14A1 SLC15A1 SLC16A7 SLC17A8 SLC24A2 SLC24A4 SLC25A34 SLC25A5 SLC25A6 SLC2A3 SLC36A2 SLC4A5 SLC5A5 SLC6A15 SLC6A4 SLC7A11 SLC7A14 SLC9A4 SLFN12 SLITRK4 SLITRK6 SMIM17 SNAPC2 SNRPA SNRPA1 SNRPF SORCS3 SOX10 SP100 SPIB SPN SQLE SRM SRSF4 SRXN1 STARD13 STC1 STC2 STXBP1 SYNJ2 TACC3 TAF10 TAF13 TAF15 TAFA4 TARDBP TBX2 TCAF2 TCF7L1 TCF7L2 TCP11L2 TEAD4 TECR TGFBR2 THBS1 TIMELESS TKT TLCD2 TMEM106A TMEM212 TMEM213 TMEM236 TMEM45B TNFAIP2 TNFRSF12A TNFRSF25 TNIP3 TOP1MT TOR4A TOX3 TPX2 TRAF3IP2 TRAP1 TRAPPC1 TRIM58 TRMT9B TSLIG3A TTLL4 TVP23C TXN2 TYMS UBE2C UBXN10 UPF3A UPF3B USP6 UTS2B VARS1 VCAM1 VENTX VGF VSIG1 WDR45 WDR5B WDR97 WIPF1 WSB1 XAF1 XKR9 YWHAE ZBTB12 ZC3H12D ZDBF2 ZFAND3 ZFP36L1 ZFP42 ZFPL1 ZHX2 ZNF154 ZNF185 ZNF221 ZNF395 ZNF414 ZNF423 ZNF471 ZNF527 ZNF543 ZNF546 ZNF563 ZNF580 ZNF585B ZNF654 ZNF662 ZNF674 ZNF716 ZNF736 ZNF780B ZNF793 ZNF99 ZRSR2 ZYG11A

Column: mmc2.xlsx-Day100_DEGS-genes
Caption: Table S2. Differentially Expressed Genes Day 18, Day 50, and Day 100, Related to Bulk Transcriptome Analysis
Genes (83): ABCA1 ACKR2 ADGRA1 ANKRD1 ANP32A AP1S3 ASTN2 BBLN C6orf132 CXCL14 DHCR7 EEF2 EGLN3 EIF3H EPCIP FADS2 FAM180B FAU FDFT1 FGF23 FGFBP3 GABRE GDF15 GOLGA8K H2AC21 H2AC25 H2AX H2BC11 HES4 HMGB2 HMGCS1 HNRNPA1 ICAM5 IGFBP2 LRRC4B MIF MMD2 MVD MZT2A MZT2B NOP53 NWD1 PCSK1N PDP2 POU2AF1 PPDPF RBM47 RPL10A RPL12 RPL13A RPL17 RPL18 RPL18A RPL23 RPL28 RPL29 RPL3 RPL32 RPL35 RPL36 RPL36A RPL37 RPL38 RPL5 RPLP1 RPLP2 RPS11 RPS15 RPS16 RPS2 RPS28 RPS3 RPS5 RTN4R SLC25A6 SLC9A4 SQLE TAF10 TMEM212 TRAPPC1 TXNIP ZNF585B ZNF662
